Paper: PMC7567116 (part 1 of 2)
Gene lists read by software from the paper's tables and supplementary files (Rummagene). Names were converted to human gene symbols, whatever the organism studied; row order is not kept.

Column: 42003_2020_1302_MOESM3_ESM.xlsx-Promoter_and_Gene_Body_DMRs-Genes_with_DMRs_in_promoters_and_gene_bodies_with_all_four_anthracycline_treatments
Caption: drug and dose using QSEA25. Most DMRs are observable in intergenic (42–52%) and intronic (4**1**)  Supplementary Data 1
Genes (618): AACS ABCA3 ABCA4 ABCG1 ABLIM2 ABR ABTB3 ADAM12 ADAM8 ADAMTS12 ADAMTS16 ADAP1 ADARB1 ADARB2 ADCY2 ADCYAP1R1 ADGRA1 ADGRB1 ADGRE1 AFAP1 AGAP1 AGO2 AGTPBP1 AHRR AIRE AJAP1 ALDH3B2 ALPK2 ANK1 ANKLE2 ANKMY1 ANKRD11 AOAH AP3D1 APBA2 APOBR ARHGAP40 ARHGAP45 ARHGEF10 ARHGEF33 ARID1B ARMCX5-GPRASP2 ASAP1 ASIP ASMTL ASPG ASPNAT ASS1 ASTN2 ATG4B ATP11A ATP9B ATXN7L3 B4GALNT3 BAGE BAGE3 BAGE4 BAGE5 BAHCC1 BCAS3 BCL2 BEND7 BFSP2 BMERB1 BMPR2 BPI BPIFB1 BPIFB2 BPIFB4 BTBD2 C10orf67 C1QTNF1 C1R C3 CACNA1B CACNA1C CACNA2D4 CACNG2 CAMK1D CAMK2A CAMTA1 CAPN11 CAPN2 CAPN8 CAPZB CARD11 CARMIL2 CASZ1 CATSPERD CBFA2T2 CBLN2 CCDC102B CCDC187 CCDC60 CCDC9 CCL17 CCM2 CCR7 CD300A CD99 CDC50B CDH13 CDH4 CDH5 CDHR2 CDRT4 CDS2 CDYL2 CELF2 CELF4 CELF5 CELSR1 CEP72 CFAP46 CFAP61 CGGBP1 CHD5 CIMIP7 CLDN9 CLEC14A CMSS1 CNTLN COL17A1 COL22A1 COL27A1 COL4A2 COL5A1 COL9A2 CORO7 CORO7-PAM16 CPA6 CPAMD8 CPLANE1 CPLX1 CPNE5 CPNE7 CREB3L3 CRMP1 CROCC CRYL1 CSF2RB CSPP1 CTIF CTNND2 CUL9 DCC DEFB124 DEPDC4 DGLUCY DHRSX DHX8 DIP2C DISC1 DLEC1 DLG1 DLGAP1 DLGAP2 DLGAP4 DNAAF5 DNAH17 DNAH9 DNER DNHD1 DOCK1 DOCK10 DOK7 DPP6 DRC7 DRC8 DSC1 DSCAM EEF1A2 EFCAB6 EFNB1 EHMT1 EIPR1 ELAVL1 ELAVL3 ELFN1 ELN EML4 EP400 EPB41L1 EPB41L5 EPN2 ERICH1 ESPNL EVI5L EXO1 FAIM2 FAM194C FAM20C FAM53A FANK1 FBN3 FBRSL1 FBXO16 FCHO1 FCMR FICD FILIP1L FLRT1 FNIP1 FOCAD FOSL1 FOXI2 FOXK1 FSCN2 FUZ FYN GABRG3 GAK GALM GALNT9 GAS6 GJC2 GLB1L3 GLIS1 GNAI2 GNG7 GPC6 GPHN GPRASP2 GPT2 GRID1 GRK5 GRM4 GTF2A2 HCN4 HDAC9 HDDC2 HECTD4 HECW1 HELZ2 HERC3 HHIPL1 HIC1 HIVEP1 HMCN2 HNRNPM HPCAL1 HSD17B14 HSPA12A HTT IDUA IGSF22 IL9R INPP5E IRX1 ITGA4 IVD JAKMIP1 JAKMIP3 JAZF1 JPH3 KATNA1 KAZN KCNH5 KCNIP1 KCNIP3 KCNJ6 KCNJ9 KCNK12 KCNMA1 KCNN3 KCNQ2 KCP KIF13B KIF17 KIF26A KIFAP3 KPNA4 KSR1 KSR2 LARS1 LDLRAD3 LGR6 LILRB3 LINGO1 LMNA LMNB2 LOXHD1 LRBA LRFN5 LRGUK LRMDA LRRFIP1 LRRK1 LRTM2 LSP1 LVRN LYPD8 MAB21L2 MACROD1 MAD1L1 MADD MAFG MAG MAGEE1 MAML2 MAP2K2 MAP3K10 MAP7 MASP1 MAST2 MAST3 MAST4 MBNL2 MBP MCF2L MCM4 MEAK7 MEDAG MEGF11 MEGF6 MGAM MGMT MIER2 MIOX MIPOL1 MLC1 MLF1 MMP17 MPPED1 MRAP MRPS27 MTA1 MTOR MUC16 MUC2 MUC3A MUC4 MUC5AC MYBPC2 MYH14 MYH15 MYO10 MYO1C MYO7A MYOM2 MZF1 NADSYN1 NAP1L5 NAV1 NBAS NCOA3 NDUFA10 NDUFV3 NFATC1 NLGN2 NLRP8 NMT2 NOS1 NPC1 NPEPL1 NPR3 NSMF NSUN6 NTM NTN1 NTN5 NUP205 NUP42 OBSCN OGDHL OLFM1 OPCML OPLAH OSBPL10 OTUD7B P2RY8 PARP10 PCDHA1 PCDHA10 PCDHA11 PCDHA12 PCDHA13 PCDHA2 PCDHA3 PCDHA4 PCDHA5 PCDHA6 PCDHA7 PCDHA8 PCDHA9 PCDHB6 PCOLCE PCP4 PDC PDPR PDZD2 PDZK1IP1 PEBP4 PEPD PGBD5 PHACTR3 PHF2 PHF21B PIP5K1C PKP1 PLEC PLEKHA2 PLEKHG5 PLXNA4 PNMA8B POU6F2 PPP1R2B PPP2R2C PPP2R2D PPP2R3B PRAF2 PRDM15 PRDM16 PRKAR1B PRKN PRLH PRR5L PRUNE2 PTGIS PTPN21 PTPRN PTPRN2 PVALEF PWWP2B RAB37 RAB3GAP1 RAI2 RASA3 RASGRF1 RASSF4 RBFOX1 RBM46 RBM6 RECQL5 RELN RERE RFX2 RGS12 RILPL1 RIMBP2 RNF213 ROR1 ROR2 RPH3AL RPS6KA2 RPTOR RSPO4 RTN4R RUNX1 SARDH SCAND3 SCUBE1 SDK1 SEMA4D SEPTIN9 SERGEF SFMBT1 SGPP1 SGTA SH3BP4 SH3PXD2A SH3RF3 SHANK2 SHC3 SIPA1L3 SIRAL2 SIRT5 SLC19A1 SLC22A12 SLC24A3 SLC2A10 SLC34A3 SLC35F3 SLC45A1 SLC5A8 SLC6A19 SLC8B1 SLC9A3 SLCO4A1 SLURP1 SMARCAD1 SMARCD3 SMIM24 SMIM5 SMOC2 SMYD3 SNPH SNTG2 SNX16 SNX8 SORBS2 SORCS2 SOX5 SP4 SPART SPATA3 SPI1 SPON2 SPPL2B SPSB1 SRCIN1 SREK1IP1 SRRM4 SSBP3 ST6GALNAC6 STAP2 STARD8 STAT5B STK32C STK39 STKLD1 SULF1 SUN3 SVIL SVOP SYK SYN3 SYNE3 SYT7 TACC1 TACSTD2 TAF4 TAFA5 TAS1R2 TBC1D14 TBC1D16 TBC1D22A TBCD TBL1X TBX1 TBXAS1 TCEA3 TCF25 TCF4 TCF7L1 TDRD9 TEAD4 TENM2 TG THBS2 THSD4 TMC6 TMEM114 TMEM132B TMEM132C TMEM132D TMEM169 TMEM221 TMEM255B TMOD3 TMPRSS6 TMUB2 TNFRSF8 TNFSF9 TNP2 TNS3 TOGARAM2 TOM1 TOPAZ1 TP53I13 TPM4 TRAPPC9 TRIM54 TRIOBP TRPM4 TRPV3 TRPV4 TSHZ3 TSNARE1 TTLL11 TTLL2 TUBGCP3 TVP23C-CDRT4 TWIST2 U2AF2 UBE2I UBE2QL1 UBE3C UCKL1 UCN UMODL1 UNC5A UQCC1 USH1G USP17L2 USP43 UTRN VASN VAV1 VAV2 VSIG10 VSTM4 WBP2NL WDFY4 WDR27 WDR64 WNK2 WNT5A XKR7 YIF1B ZBED1 ZC3H12D ZDHHC1 ZFP41 ZFPM1 ZMAT4 ZNF283 ZNF37A ZNF512B ZNF536 ZNF664-RFLNA ZNF697 ZNF71 ZNF792 ZNF835 ZNF837 ZSCAN10 ZSCAN18

Column: 42003_2020_1302_MOESM3_ESM.xlsx-Promoter_and_Gene_Body_DMRs-Unnamed_1
Caption: drug and dose using QSEA25. Most DMRs are observable in intergenic (42–52%) and intronic (4**1**)  Supplementary Data 1
Genes (200): AACS ABCA13 ABCG1 ADAM12 ADAMTS12 ADAMTS16 ADARB1 ADARB2 ADCYAP1R1 ADGRB1 ADGRL2 AHRR AJAP1 ALDH3B2 ALK ALPK2 AOAH ARNT2 ASAP1 ASMTL ATP11A B4GALNT3 BAHCC1 BCL2 BPI C1R CACNA1B CALML5 CAPN11 CCDC187 CCDC60 CD99 CDH4 CDHR2 CDK11A CDRT4 CDS2 CELSR1 CEP72 CLASP1 COL22A1 COL5A1 CPAMD8 CPNE7 CRMP1 CTIF CYB5R3 DGLUCY DHRSX DLGAP1 DLGAP2 DNER DOCK10 DPP6 DRC7 DSC1 ELL ELN ESPNL FAM135B FAM13C FAM20C FBN3 FOXI2 FSCN2 GABRG3 GALNT18 GET1-SH3BGR GLIPR2 GPT2 GRID1 GRM4 GSG1L HDGFL2 HMCN2 HSD17B14 IGSF9B IKZF1 IL9R INSR JAKMIP1 KCNIP3 KCNMA1 KCNN3 KCNQ2 KCP KIF17 KNDC1 KPNA3 L3MBTL4 LAMC3 LATS2 LDLRAD3 LGR6 LINGO1 LOXHD1 LRFN1 LYPD8 MAG MAML2 MCF2L MEGF6 MUC16 MYO7A NDUFA10 NOBOX NPEPL1 NPR3 NSUN6 NTM NTN5 OGDHL OLFM1 PCP4 PEBP4 PEPD PGBD5 PHACTR3 PPP2R2C PRDM15 PRDM16 PRIMA1 PRKAR1B PRLH PTPRN2 RAB37 RALGDS RBFOX1 RELN RILPL1 RNF213 RPH3AL RPS6KA2 SARS2 SCARA5 SCUBE1 SDCCAG8 SDK1 SEMA4D SEPTIN9 SH3BGR SH3GL1 SH3PXD2A SH3RF3 SHANK2 SLC22A12 SLC2A5 SLC6A12 SLIT3 SNED1 SNPH SNTG2 SNX16 SORBS2 SORCS2 SPATA3 SPDYE6 SPSB1 SRRM4 STAT5B STKLD1 SYK SYNE3 TAFA5 TBC1D14 TBC1D22A TCEA3 TEAD4 THBS2 THOP1 THSD4 TMC6 TMEM132C TMEM132D TMEM169 TMEM255B TMEM44 TNS3 TOM1 TOX TPM4 TSHZ3 TSNARE1 TTLL11 TTLL2 TVP23C-CDRT4 TWIST2 UROC1 USP43 VAV2 VSTM2L WDFY4 WNK2 WNT3A YIF1B ZBED1 ZFPM1 ZFYVE28 ZNF664-RFLNA ZNRF4

Column: 42003_2020_1302_MOESM3_ESM.xlsx-Promoter_and_Gene_Body_DMRs-Unnamed_2
Caption: drug and dose using QSEA25. Most DMRs are observable in intergenic (42–52%) and intronic (4**1**)  Supplementary Data 1
Genes (664): AACS ABCA13 ABCA3 ABCA4 ABCG1 ABLIM2 ABR ABTB3 ADAM12 ADAM8 ADAMTS12 ADAMTS16 ADAP1 ADARB1 ADARB2 ADCY2 ADCYAP1R1 ADGRA1 ADGRB1 ADGRE1 ADGRL2 AFAP1 AGAP1 AGO2 AGTPBP1 AHRR AIRE AJAP1 ALDH3B2 ALK ALPK2 ANK1 ANKLE2 ANKMY1 ANKRD11 AOAH AP3D1 APBA2 APOBR ARHGAP40 ARHGAP45 ARHGEF10 ARHGEF33 ARID1B ARMCX5-GPRASP2 ARNT2 ASAP1 ASIP ASMTL ASPG ASPNAT ASS1 ASTN2 ATG4B ATP11A ATP9B ATXN7L3 B4GALNT3 BAGE BAGE3 BAGE4 BAGE5 BAHCC1 BCAS3 BCL2 BCR BEND7 BFSP2 BMERB1 BMPR2 BPI BPIFB1 BPIFB2 BPIFB4 BTBD2 C10orf67 C1QTNF1 C1R C3 CACNA1B CACNA1C CACNA2D4 CACNG2 CALML5 CAMK1D CAMK2A CAMTA1 CAPN11 CAPN2 CAPN8 CAPZB CARD11 CARMIL2 CASZ1 CATSPERD CBFA2T2 CBLN2 CCDC102B CCDC187 CCDC60 CCDC9 CCL17 CCM2 CCR7 CD300A CD99 CDC50B CDH13 CDH4 CDH5 CDHR2 CDK11A CDRT4 CDS2 CDYL2 CELF2 CELF4 CELF5 CELSR1 CEP72 CFAP46 CFAP61 CGGBP1 CHD5 CIMIP7 CLASP1 CLDN9 CLEC14A CMSS1 CNTLN COL17A1 COL22A1 COL27A1 COL4A2 COL5A1 COL9A2 CORO7 CORO7-PAM16 CPA6 CPAMD8 CPLANE1 CPLX1 CPNE5 CPNE7 CREB3L3 CRMP1 CROCC CRYL1 CSF2RB CSPP1 CTIF CTNND2 CUL9 CYB5R3 DCC DEFB124 DEPDC4 DGLUCY DHRSX DHX8 DIP2C DISC1 DLEC1 DLG1 DLGAP1 DLGAP2 DLGAP4 DNAAF5 DNAH17 DNAH9 DNER DNHD1 DOCK1 DOCK10 DOK7 DPP6 DRC7 DRC8 DSC1 DSCAM EEF1A2 EFCAB6 EFNB1 EHMT1 EIPR1 ELAVL1 ELAVL3 ELFN1 ELL ELN EML4 EP400 EPB41L1 EPB41L5 EPN2 ERICH1 ESPNL EVI5L EXO1 FAIM2 FAM135B FAM13C FAM194C FAM20C FAM53A FANK1 FBN3 FBRSL1 FBXO16 FCHO1 FCMR FICD FILIP1L FLRT1 FNIP1 FOCAD FOSL1 FOXI2 FOXK1 FSCN2 FUZ FYN GABRG3 GAK GALM GALNT18 GALNT9 GAS6 GET1-SH3BGR GJC2 GLB1L3 GLIPR2 GLIS1 GNAI2 GNG7 GPC6 GPHN GPRASP2 GPT2 GRID1 GRK5 GRM4 GSG1L GTF2A2 HCN4 HDAC9 HDDC2 HDGFL2 HECTD4 HECW1 HELZ2 HERC3 HHIPL1 HIC1 HIVEP1 HMCN2 HNRNPM HPCAL1 HSD17B14 HSPA12A HTT IDUA IGSF22 IGSF9B IKZF1 IL9R INPP5E INSR IRX1 ITGA4 IVD JAKMIP1 JAKMIP3 JAZF1 JPH3 KATNA1 KAZN KCNH5 KCNIP1 KCNIP3 KCNJ6 KCNJ9 KCNK12 KCNMA1 KCNN3 KCNQ2 KCP KIF13B KIF17 KIF26A KIFAP3 KNDC1 KPNA3 KPNA4 KSR1 KSR2 L3MBTL4 LAMC3 LARS1 LATS2 LDLRAD3 LGR6 LILRB3 LINGO1 LMNA LMNB2 LOXHD1 LRBA LRFN1 LRFN5 LRGUK LRMDA LRRFIP1 LRRK1 LRTM2 LSP1 LVRN LYPD8 MAB21L2 MACROD1 MAD1L1 MADD MAFG MAG MAGEE1 MAML2 MAP2K2 MAP3K10 MAP7 MASP1 MAST2 MAST3 MAST4 MBNL2 MBP MCF2L MCM4 MEAK7 MEDAG MEGF11 MEGF6 MGAM MGMT MIER2 MIOX MIPOL1 MLC1 MLF1 MMP17 MPPED1 MRAP MRPS27 MTA1 MTOR MUC16 MUC2 MUC3A MUC4 MUC5AC MYBPC2 MYH14 MYH15 MYO10 MYO1C MYO7A MYOM2 MZF1 NADSYN1 NAP1L5 NAV1 NBAS NCOA3 NDUFA10 NDUFV3 NFATC1 NLGN2 NLRP8 NMT2 NOBOX NOS1 NPC1 NPEPL1 NPR3 NSMF NSUN6 NTM NTN1 NTN5 NUP205 NUP42 OBSCN OGDHL OLFM1 OPCML OPLAH OSBPL10 OTUD7B P2RY8 PARP10 PCDHA1 PCDHA10 PCDHA11 PCDHA12 PCDHA13 PCDHA2 PCDHA3 PCDHA4 PCDHA5 PCDHA6 PCDHA7 PCDHA8 PCDHA9 PCDHB6 PCOLCE PCP4 PDC PDPR PDZD2 PDZK1IP1 PEBP4 PEPD PGBD5 PHACTR3 PHF2 PHF21B PIP5K1C PKP1 PLEC PLEKHA2 PLEKHG5 PLXNA4 PNMA8B POU6F2 PPP1R2B PPP2R2C PPP2R2D PPP2R3B PRAF2 PRDM15 PRDM16 PRIMA1 PRKAR1B PRKN PRLH PRR5L PRUNE2 PTGIS PTPN21 PTPRN PTPRN2 PVALEF PWWP2B RAB37 RAB3GAP1 RAI2 RALGDS RASA3 RASGRF1 RASSF4 RBFOX1 RBM46 RBM6 RECQL5 RELN RERE RFX2 RGS12 RILPL1 RIMBP2 RNF213 ROR1 ROR2 RPH3AL RPS6KA2 RPTOR RSPO4 RTN4R RUNX1 SARDH SARS2 SCAND3 SCARA5 SCUBE1 SDCCAG8 SDK1 SEMA4D SEPTIN9 SERGEF SFMBT1 SGPP1 SGTA SH3BGR SH3BP4 SH3GL1 SH3PXD2A SH3RF3 SHANK2 SHC3 SIPA1L3 SIRAL2 SIRT5 SLC19A1 SLC22A12 SLC24A3 SLC2A10 SLC2A5 SLC34A3 SLC35F3 SLC45A1 SLC5A8 SLC6A12 SLC6A19 SLC8B1 SLC9A3 SLCO4A1 SLIT3 SLURP1 SMARCAD1 SMARCD3 SMIM24 SMIM5 SMOC2 SMYD3 SNED1 SNPH SNTG2 SNX16 SNX8 SORBS2 SORCS2 SOX5 SP4 SPART SPATA3 SPDYE6 SPI1 SPON2 SPPL2B SPSB1 SRCIN1 SREK1IP1 SRRM4 SSBP3 ST6GALNAC6 STAP2 STARD8 STAT5B STK32C STK39 STKLD1 SULF1 SUN3 SVIL SVOP SYK SYN3 SYNE3 SYT7 TACC1 TACSTD2 TAF4 TAFA5 TAS1R2 TBC1D14 TBC1D16 TBC1D22A TBCD TBL1X TBX1 TBXAS1 TCEA3 TCF25 TCF4 TCF7L1 TDRD9 TEAD4 TENM2 TG THBS2 THOP1 THSD4 TMC6 TMEM114 TMEM132B TMEM132C TMEM132D TMEM169 TMEM221 TMEM255B TMEM44 TMOD3 TMPRSS6 TMUB2 TNFRSF8 TNFSF9 TNP2 TNS3 TOGARAM2 TOM1 TOPAZ1 TP53I13 TPM4 TRAPPC9 TRIM54 TRIOBP TRPM4 TRPV3 TRPV4 TSHZ3 TSNARE1 TTLL11 TTLL2 TUBGCP3 TVP23C-CDRT4 TWIST2 U2AF2 UBE2I UBE2QL1 UBE3C UCKL1 UCN UMODL1 UNC5A UQCC1 UROC1 USH1G USP17L2 USP43 UTRN VASN VAV1 VAV2 VSIG10 VSTM2L VSTM4 WBP2NL WDFY4 WDR27 WDR64 WNK2 WNT3A WNT5A XKR7 YIF1B ZBED1 ZC3H12D ZDHHC1 ZFP41 ZFPM1 ZFYVE28 ZMAT4 ZNF283 ZNF37A ZNF512B ZNF536 ZNF664-RFLNA ZNF697 ZNF71 ZNF792 ZNF835 ZNF837 ZNRF4 ZSCAN10 ZSCAN18

Column: 42003_2020_1302_MOESM5_ESM.xlsx-Dynamic_response_genes-Dynamic_response_genes
Caption: analysis (Supplementary Methods) using a similar polynomial regression model approach as with the proteome data**3**  Supplementary Data 3
Genes (677): A2M ABCA1 ABCA9 ABI3BP ACAA2 ACTA1 ACTA2 ACTB ACTC1 ACTG1 ACTRT1 ADAMTS14 ADAMTS18 ADAMTS3 ADAMTS5 ADAMTS9 ADD3 ADGRG4 ADGRL3 ADPRHL1 AFP AGT AHNAK2 AKR1B1 AKR1C4 ALB ALDOA ALDOC ANKRD17 AOC3 APOB ARL2 ARL6IP5 ARSB ASB15 ATP10B ATP1A1 ATP1A2 ATP1B4 ATP2A2 ATP2B1 ATP2B4 ATP5MC3 ATP5ME ATP6V0D1 AURKAIP1 B2M B4GALNT3 B4GALT1 BATF BDKRB2 BIRC3 BNC2 BNIP3 BNIP3L BPNT2 BRINP3 BTK C10orf53 C1R C1orf87 C2CD4A C4A C4B CACHD1 CANX CAPN11 CASQ1 CASQ2 CAVIN1 CCDC196 CCDC69 CCDC80 CCL2 CCL21 CCL3 CCL3L1 CCL5 CCL7 CCL8 CCN2 CCND2 CD24 CD248 CD302 CD36 CD40 CD55 CD59 CDH11 CDH2 CDH5 CDH6 CDK16 CELA2A CFB CFL1 CHCHD3 CHI3L1 CHPF CHRM2 CHRND CHST11 CIB2 CILP CISD1 CKM CKMT2 CLCA2 CLIC5 CLPSL2 CMTM5 CMYA5 CNN1 CNTNAP1 COL12A1 COL15A1 COL1A1 COL1A2 COL2A1 COL3A1 COL4A1 COL4A2 COL5A1 COL6A3 COLQ CORIN CORO6 COX10 COX6B1 COX7A1 COX8A CPHXL CPNE5 CPVL CRIP2 CRLF1 CRYBA2 CS CSF2 CSF3 CSNK1A1 CTNNA3 CTNND2 CTSB CTSD CTTN CX3CR1 CXCL10 CXCL12 CXCL2 CXCL3 CXCL6 CXCL8 CYBRD1 CYP4F22 DAPK3 DCDC2C DCN DES DHFR DLAT DMD DMRT1 DNAJC12 DPYSL2 DPYSL3 DRP2 DSP DTX3L DUSP6 DYNC1H1 DYRK4 EDIL3 EDNRA EEF2 EFCAB8 EFHD1 EIF4EBP1 EIF4G2 EIF4G3 ELOVL2 EMC10 ENO1 ENO3 ENO4 EPHX1 ERFE ESX1 ETV1 EWSR1 F2R FABP3 FABP6 FAM168B FAM234A FBN1 FBN2 FCN3 FERMT2 FGF18 FHL1 FHL2 FITM1 FITM2 FLII FLNA FLOT2 FN1 FNDC1 FPR3 FREM2 FSTL1 FTL FUT3 FXR1 GAB3 GABRB2 GABRG2 GAPDH GAS2L2 GATM GBE1 GBP2 GBP4 GBP5 GCSAML GDF15 GHITM GIMAP1-GIMAP5 GJA3 GJD4 GNAS GNG12 GNG5 GPC1 GPC6 GPHA2 GPI GPX1 GPX4 GRAMD1B GREP1 GRIA2 GRM6 GYPC H2AC17 H3C7 HAL HAND2 HBA2 HEATR5B HGF HHATL HIF1A HIGD1C HIGD2A HK3 HLA-A HLA-B HOXA13 HOXA2 HOXD8 HRC HRK HSD11B1 HSD3B2 HSPA4 HSPA5 HSPA8 HSPA9 HSPB1 HSPB7 HUNK IDO2 IER3 IFI27 IFI44L IFIT2 IFITM2 IFITM3 IFNG IGF2 IGFBP4 IGFBP5 IGFBP7 IGSF3 IL1A IL1B IL1R1 IL32 IL33 IL4R IL6 IL6ST IL7R INHA ITGA1 ITGA2B ITM2B ITM2C ITPKB KALRN KCND3 KCNJ5 KCNN3 KCNQ2 KDM4F KIAA0040 KIF1A KIF25 KLF12 KLHDC8B KLHL31 KRT18 KRT8 KRTAP2-4 LAMA2 LAMA4 LAMP1 LAPTM4A LAPTM5 LDB3 LEP LGALS3BP LIF LIFR LMOD3 LPAR1 LPAR5 LPL LRATD2 LRFN2 LRPAP1 LRRN4 LTBP1 LTBP2 LYPLA1 MAGED4 MAPK4 MAS1 MB MBLAC2 MBNL2 MCL1 MEDAG MEOX1 MFAP5 MGP MMP1 MMP14 MMP15 MMP3 MOCS2 MPV17 MS4A6A MSN MT-CO1 MT-CO3 MX1 MX2 MYBPC3 MYCT1 MYH6 MYH7 MYL12A MYL12BP2 MYL2 MYL3 MYL4 MYL7 MYL9 MYO18B MYOM1 MYOM2 MYOM3 MYPN NBL1 NDEL1 NDUFA3 NDUFB9 NDUFS6 NFKBIZ NGFR NID2 NKAIN4 NME1-NME2 NME4 NMT1 NOMO2 NONO NOTCH2 NPM1 NPNT NPPA NPPB NPTN NRAP NREP NRP1 NT5DC2 NUCB1 NUDT4 NUMA1 OAS1 OAS2 OAS3 OASL OCA2 ODAM ODC1 OGN OLR1 OR10G9 OR14K1 OR2A14 OR6A2 OSBP2 OVCA2 P2RX1 P4HB PABPC1L2B PAM PAPPA PCDH20 PCSK1 PDIA3 PDK1 PDLIM5 PDYN PECAM1 PFKM PFKP PGK1 PHACTR1 PI15 PI3 PID1 PITPNA PKD1L1 PKIG PKNOX2 PLA2G2C PLEKHG7 PLN PLP2 PLXNA4 POLR2L POPDC2 POPDC3 POR POSTN POTEE POTEI POU2F2 PPARGC1B PPIAP59 PPIB PPP1R12B PPP1R15A PPP1R3A PPP2R1A PRDX2 PRG4 PRKAA1 PRKAR2B PROK1 PROS1 PRR32 PRSS23 PRUNE2 PTGS2 PTMA PTP4A3 PTPA PVR PXDNL PYGB PYGM RAB18 RAB27B RAB6D RAI14 RASSF5 RBM12 RBMX RCAN1 RCN3 REEP6 REL RFX4 RGS5 RGS8 RHEX RHOC ROBO1 ROGDI ROPN1 ROPN1B ROS1 RPL18 RPL19 RPL37 RPL41 RPL8 RPS19 RPS24 RSAD2 RSPH10B RSPH10B2 RYR2 S100A10 S100A6 SAA1 SAMD9L SBNO2 SCARA3 SCD SCG2 SCN5A SCUBE3 SDC3 SEC31A SELE SELENOV SELENOW SEMA6D SEMG2 SEPTIN5 SERPINB2 SERPINB4 SERPINE1 SERPINE2 SERPINF1 SERPINH1 SESN3 SHD SLC24A5 SLC25A39 SLC25A4 SLC25A40 SLC25A5 SLC27A6 SLC2A14 SLC2A3 SLC35F4 SLC43A3 SLC44A4 SLC4A3 SLC4A9 SLC5A9 SLC6A14 SLC6A6 SLC8A1 SLCO5A1 SLIT2 SLIT3 SLPI SMCO2 SMYD1 SNED1 SNTA1 SOCS3 SOD3 SP110 SPANXN1 SPARC SPARCL1 SPATA46 SPESP1 SPHKAP SPINK1 SQSTM1 SRL ST3GAL1 ST6GAL2 STARD6 STAT6 STC1 STEAP1 STK39 STRN SULF1 SUN3 SYNE1 TAC1 TAGLN TAOK2 TAPBP TCAP TCF21 TECRL TFPI2 TGFB3 TGFBI THBS1 TIMM10B TIMP1 TIMP2 TKT TLE5 TLR3 TMBIM6 TMEM154 TMEM176A TMEM176B TMPRSS15 TMPRSS2 TMSB10 TMSB4X TMX4 TNC TNF TNFAIP6 TNFRSF12A TNFRSF1B TNFSF10 TNFSF18 TNNC1 TNNI1 TNNI3 TNNT2 TP53INP2 TPI1 TPM1 TPM2 TPM3 TPT1 TRAF1 TRAFD1 TRAM2 TRIB1 TRIM14 TRIM63 TRIM69 TRPC5OS TSC22D1 TSGA10IP TSHZ2 TSPO2 TTN TTYH1 TUBA1A TUBA1B TUBA1C TUBB4B TUBB6 TXNIP UBE2C UBE2D3 UCHL1 UCP1 VCAN VEPH1 VIP VSIG4 VWA1 VWA5A VWF WDR1 WDR83OS WIF1 WNT5A XIRP2 XPO4 YWHAZ ZBTB38 ZBTB7B ZFP36L1 ZNF106 ZNF207 ZNF256 ZNF556 ZNF664 ZNF705D ZNF728 ZNF831

Column: 42003_2020_1302_MOESM7_ESM.xlsx-Protein_expression_in_biospies-Gene
Caption: In order to evaluate the translational impact of the 17**5**  Supplementary Data 5
Genes (44): ACTBL2 ALB ANKRD1 APOBEC2 ATPAF1 BCKDHA CA3 COL6A1 COX4I1 CPA3 CTSD DECR1 DIABLO FASN FECH FGA FXR1 HBB ITGB3 LAMB2 LAMC1 LPL MAP2K1 MB MCCC1 MDH2 MICOS13 MYOM1 NDUFS3 OCIAD1 PARP1 PCBP2 PNMA6A PPA2 RPL13 RPL18 RPL34 RPL6 SUCLA2 TCP1 TJP1 TST TXNDC17 USP24

Column: 42003_2020_1302_MOESM6_ESM.xlsx-Module_genes_-_Proteome_data-Genes_identified_with_network_propagation_with_proteome_data
Caption: We have used 11**4**  Supplementary Data 4
Genes (172): A2M ABLIM1 ACTR3 AFG3L2 AGL AHSG AKR1B1 ALB ALDH18A1 ALDH2 ALDH6A1 ALDOA ALDOC ANXA7 APOE ARF4 ARHGDIA ARL8B ARPC1A ARPC3 ATP5MK B2M BCKDHA C1QBP C3 C5 CACNA2D1 CALR CALU CAP1 CBR1 CCT3 CCT6A CFL1 CHMP4B CKB CKM CMPK1 COL1A1 COL1A2 CORO1B COX6B1 COX6C CS CTSB CTSD DBN1 DBNL DDX39B DECR1 ECH1 EEF1B2 EEF1D EIF4A2 EIF5A2 ENO2 EPPK1 EPRS1 ETFA F2 F5 FASN FBLN1 FBN2 FDPS FLNC GBE1 GC GDI1 GLO1 GOT1 GRPEL1 GSTO1 HADH HADHA HADHB HAGH HBA1 HSPA9 HSPE1 IDH2 IMMT ISYNA1 IVD LAMC1 LDHA LMAN2 LTA4H MAP1B MDH1 MDH2 MRPL12 MRPS27 MRPS28 MSN MYBPC3 MYH7 MYL2 NDUFA10 NDUFB4 NDUFS4 NDUFS6 NDUFV2 NID1 NID2 NPEPPS NUCB2 P4HB PAFAH1B1 PCBP1 PCBP2 PDIA4 PDIA6 PFKM PFKP PGD PGK1 PGM1 PLIN3 PMPCB PPIB PRDX1 PRDX2 PRDX3 PRDX4 PRDX5 PRKCSH PSAP RAB10 RAB11B RAB1A RAB7A RBP4 RCN1 RPL17 RPL27A RPS12 RPS23 RPS27A SEC22B SEC24C SEC31A SERPINC1 SERPINH1 SLC25A13 SPRYD4 SRI STIP1 SUCLA2 SUCLG1 SUCLG2 TAGLN2 TGFBI THBS1 TIMM13 TIMM9 TKT TMED9 TNNI1 TNNT2 TPI1 TPM2 TPM4 TRIM55 TUFM UGDH UQCRC1 UQCRC2 UQCRFS1 VPS29 WARS1 YBX3

Column: 42003_2020_1302_MOESM6_ESM.xlsx-Module_genes_-_Proteome_data-Unnamed_1
Caption: We have used 11**4**  Supplementary Data 4
Genes (172): A2M ACTG1 ACTR3 AFG3L2 AHSG AKR1B1 ALB ALDH18A1 ALDH2 ALDH6A1 ALDOA ALDOC ANXA7 APOE ARHGDIA ARPC1A ARPC3 C1QBP C3 C5 CACNA2D1 CALU CAP1 CAPZB CBR1 CCT3 CCT4 CCT6A CCT8 CFL1 CHCHD3 CKB CKM CMPK1 COL1A1 COL1A2 COL4A1 COL4A2 CORO1B COX6B1 COX6C CS CTSB CTSD DBNL DBT DLD ECH1 EEF1A2 EEF1B2 EEF1D EIF4A2 ENO1 ENO2 EPPK1 EPRS1 ETFA F2 F5 FABP3 FASN FBLN1 FBN2 FDPS FHL1 FKBP1A FLNC G6PD GAA GBE1 GC GDI1 GFM1 GLO1 GNS GOT1 GRPEL1 GSTO1 H1-5 HADH HAGH HBA1 HNRNPL HSDL2 HSPA9 HSPE1 IDH2 IMMT ISYNA1 IVD KGD4 LAMC1 LDHA LGALS1 LMAN2 LTA4H MDH1 MDH2 MRPL12 MRPS27 MSN MYBPC3 MYH4 MYH7 NDUFA10 NDUFA8 NDUFS6 NDUFV2 NID1 NID2 NPEPPS OGDHL PAFAH1B1 PCBP1 PCBP2 PDIA4 PDIA6 PFKM PFKP PGD PGK1 PGM1 PMPCB PPIA PPIB PPP1R12A PRDX1 PRDX2 PRDX3 PRDX4 PRDX5 PSAP PSMA4 PSMB5 PSMC5 PSMC6 PSME1 PSME2 RBP4 RPL14 RPS23 SEC22B SEC24C SEC31A SERPINH1 SHMT2 SLC25A13 SRI STIP1 SUCLA2 SUCLG1 SUCLG2 TGFBI THBS1 TIMM13 TIMM9 TKT TMED9 TNNI1 TNNT2 TOMM22 TOMM70 TPI1 TPM1 TPM4 TUFM TXN UGDH UQCRC2 USP14 WARS1 ZYX

Column: 42003_2020_1302_MOESM6_ESM.xlsx-Module_genes_-_Proteome_data-Unnamed_2
Caption: We have used 11**4**  Supplementary Data 4
Genes (171): A2M ABAT ACADM ACTG1 AFG3L2 AHSG AK1 AKR1A1 AKR1B1 ALB ALDH1B1 ALDH9A1 ANP32A ANXA1 ANXA11 ANXA2 ANXA7 APEH APEX1 APOE ARHGDIA ATP5F1D ATP5MG ATP5PB ATP5PO B2M C1QBP C4A CALR CALU CAP1 CBR1 CFL1 CKB CLIC1 COL1A1 COL1A2 COL4A1 COL4A2 COL6A1 COX6B1 COX6C CS CTNNA1 CYB5R3 CYC1 DNM1L DSP ECH1 ECI1 ETFA FABP3 FDPS FKBP1A FLNC G6PD GAA GAPDH GDI1 GLO1 GLS GNS GOT1 GPI GSR H1-5 HADH HADHA HBA1 HMGB1 HMGB2 HNRNPA0 HNRNPDL HNRNPH3 HSPA1B HSPE1 HTRA1 IDH2 IVD JUP KRT18 KRT19 KRT8 LAMB1 LAMB2 LAMC1 LAMP2 LDHA LGALS1 LGALS3BP LMAN2 LRP1 MDH2 MRPS23 MTHFD1 MYBPC3 MYH7 MYL2 NAMPT NANS NDUFA7 NDUFS6 NEBL NID1 NID2 NIPSNAP2 NUCB2 P4HA1 P4HB PABPC4 PDHA1 PDHB PDHX PDIA4 PDIA6 PFKM PFKP PGD PGK1 PGLS PGM1 PHGDH PKP2 PMPCB PPIA PPIB PPIF PRDX2 PRDX3 PRDX5 PRKCSH PSAP PSMA6 PSMB2 PSMB4 PSMB5 PSMD3 PSME2 PTMS RCN1 RDX S100A11 SAMM50 SH3GLB1 SHMT2 SOD1 SOD2 SRI STOML2 SUCLA2 SUCLG1 SUCLG2 TAGLN2 TALDO1 TGFBI THBS1 TKT TLN1 TMED9 TNNI1 TNNT2 TPI1 TPT1 TRIM55 TUBB6 TUFM UGDH UQCRFS1 USP14 VTN WARS1

Column: 42003_2020_1302_MOESM6_ESM.xlsx-Module_genes_-_Proteome_data-Unnamed_3
Caption: We have used 11**4**  Supplementary Data 4
Genes (157): A2M ACADM ACO1 ACTG1 ACTN2 ACTN4 AFG3L2 AHSG AK1 AKR1A1 AKR1B1 ALB ALDH1B1 ALDH9A1 ALDOA ALDOC ANP32A ANXA1 APEX1 APOE ARHGDIA B2M C1QBP C4A CALR CALU CAP1 CBR1 CD44 CFL1 CKB CLIC1 COL1A2 COL4A2 COL6A1 COX6B1 COX6C CS CTNNA1 CYB5R3 CYC1 DNM1L DSP ECH1 ECI1 ETFA EZR FABP3 FDPS FKBP1A FLNC GAA GBE1 GCDH GDI1 GLO1 GOT1 GPI GSR H1-5 HADH HADHA HADHB HBA1 HMGB2 HSPA1B HSPA9 HSPE1 IDH2 IDH3A ILK IVD JUP KRT18 KRT8 LAMB1 LAMB2 LAMC1 LAMP2 LDHA LGALS1 LGALS3BP LMAN2 LMNB1 LMNB2 LRP1 LYPLA1 MDH2 MRPS23 MYBPC3 MYH7 MYL2 NDUFA7 NDUFS6 NEBL NES NID1 NID2 NIPSNAP2 OXCT1 P4HB PCCB PDHA1 PDHB PDHX PDIA4 PDIA6 PDLIM1 PFKM PFKP PGD PGK1 PGM1 PHGDH PKP2 PMPCB PPIA PPIB PPIF PRDX2 PRDX3 PRDX5 PRKCSH PSAP PTMS PYGB RCN1 RDX S100A11 SAMM50 SHMT2 SOD1 SOD2 SPTAN1 SRI STMN1 SUCLA2 SUCLG1 SUCLG2 TAGLN2 TALDO1 TGFBI TKT TLN1 TMED9 TNNI1 TNNT2 TPI1 TPM1 TPM4 TRIM55 TUBB6 TUFM UGDH UQCRFS1 VTN WARS1
